Paper: PMC11261789
Source: Rummagene, which extracts columns of genes from supplementary tables. Genes are given as human symbols even where the study used another organism, and not in the table's order.

Column: mmc2.xlsx-S3_IVW_BFsig_PPH4-exposure
Genes (10): DEPTOR, EFEMP2, CFL1, BLK, FANCD2, ANXA5, SDF4, KMT5A, CAMK4, STK17B
